Paper: PMC11300338
Source: Rummagene, which extracts columns of genes from supplementary tables. Genes are given as human symbols even where the study used another organism, and not in the table's order.

Column: Table_1.docx-0-Cytokine
Genes (75): CCL1 CCL11 CCL13 CCL17 CCL19 CCL2 CCL20 CCL21 CCL22 CCL23 CCL24 CCL25 CCL26 CCL3 CCL4 CCL7 CCL8 CD40LG CSF1 CSF2 CSF3 CX3CL1 CXCL1 CXCL10 CXCL11 CXCL13 CXCL2 CXCL5 CXCL6 CXCL8 CXCL9 FGF2 HGF IFNA1 IFNG IL10 IL13 IL15 IL16 IL17A IL18 IL1A IL1B IL2 IL20 IL21 IL22 IL23A IL27 IL2RA IL3 IL31 IL34 IL37 IL4 IL5 IL6 IL7 IL9 KITLG LGALS3 LIF MIF MMP1 NGF PTX3 TNFRSF1B TNFRSF8 TNFSF10 TNFSF12 TNFSF13 TNFSF13B TREM1 TSLP VEGFA

Column: Table_2.docx-0-Cytokine
Genes (64): CCL1 CCL11 CCL13 CCL17 CCL19 CCL2 CCL20 CCL21 CCL22 CCL23 CCL24 CCL25 CCL26 CCL4 CCL7 CCL8 CD40LG CSF1 CSF3 CX3CL1 CXCL1 CXCL10 CXCL11 CXCL13 CXCL2 CXCL6 CXCL9 HGF IFNG IL10 IL13 IL15 IL16 IL17A IL1A IL20 IL21 IL22 IL23A IL27 IL2RA IL3 IL34 IL37 IL4 IL5 IL6 IL7 IL9 KITLG LGALS3 LIF MIF MMP1 NGF PTX3 TNFRSF1B TNFRSF8 TNFSF10 TNFSF12 TNFSF13 TNFSF13B TSLP VEGFA

Column: Table_3.docx-0-Cytokines; Table_5.docx-0-Cytokines
Genes (42): CCL1 CCL11 CCL13 CCL17 CCL19 CCL2 CCL20 CCL21 CCL22 CCL23 CCL24 CCL25 CCL26 CCL7 CCL8 CSF3 CXCL10 CXCL11 CXCL13 CXCL6 CXCL9 HGF IFNG IL15 IL17A IL1A IL20 IL2RA IL34 IL4 IL5 IL7 IL9 KITLG LGALS3 LIF MIF MMP1 PTX3 TNFRSF8 TNFSF13 VEGFA

Column: Table_4.docx-0-Cytokines
Genes (20): CCL1 CCL19 CCL20 CCL26 CCL7 CSF3 CXCL10 CXCL9 IFNG IL15 IL17A IL1A IL2RA IL5 IL7 IL9 LIF PTX3 TNFRSF8 VEGFA

Column: Table_4.docx-1-Cytokines
Genes (22): CCL11 CCL13 CCL17 CCL2 CCL21 CCL22 CCL23 CCL24 CCL25 CCL8 CXCL11 CXCL13 CXCL6 HGF IL20 IL34 IL4 KITLG LGALS3 MIF MMP1 TNFSF13

Column: Table_6.docx-0-Cytokines
Genes (9): CCL11 CCL23 CSF3 IL1A IL2RA IL34 PTX3 TNFSF13 VEGFA
